Source: Rummagene, which extracts columns of genes from supplementary tables. Genes are given as human symbols even where the study used another organism, and not in the table's order.

Genes (2109): AADAT, AARD, AASS, ABAT, ABCA3, ABCA6, ABCB5, ABCC3, ABCC6, ABCC9, ABCD1, ABCD2, ABI3, ABI3BP, ACADL, ACKR1, ACKR3, ACOT11, ACOT2, ACOT7, ACP2, ACP5, ACRBP, ACSM5, ACSS3, ACTA2, ACTC1, ACTG2, ACTN2, ACTRT3, ADAM17, ADAM22, ADAM23, ADAM28, ADAM33, ADAMTS12, ADAMTS14, ADAMTS15, ADAMTS16, ADAMTS18, ADAMTS2, ADAMTS4, ADAMTS5, ADAMTS8, ADAMTS9, ADAMTSL1, ADAMTSL3, ADAP1, ADAP2, ADAT3, ADCY1, ADCY5, ADCY6, ADD3, ADGRA2, ADGRA3, ADGRB1, ADGRB2, ADGRB3, ADGRE1, ADGRE2, ADGRE3, ADGRG3, ADGRL3, ADH1B, ADIRF, ADISSP, ADORA3, ADRA2A, ADRA2C, ADRB2, ADSS1, ADTRP, AEBP1, AFF3, AGPAT2, AGPAT4, AGRN, AGT, AGTR1, AK4, AK5, AKAP12, AKAP19, AKR1B1, ALDH1A1, ALDH1B1, ALDH1L2, ALDH2, ALDH3A1, ALDH3B1, ALDH4A1, ALDOC, ALK, ALKBH2, ALOX15, ALOX5AP, ALPK2, ALPK3, ALPL, AMDHD1, AMDHD2, AMER2, AMIGO1, AMPD1, ANGPT1, ANGPT2, ANGPTL1, ANGPTL2, ANK2, ANK3, ANKRD1, ANKRD35, ANKRD65, ANKS1B, ANO3, ANPEP, ANTXR1, ANXA3, ANXA6, AOC3, AOX1, AP1B1, AP5B1, APBA2, APBB2, APELA, APH1B, APLNR, APOBEC3A, APOBR, APOC2, APOD, APOE, APOL4, APOLD1, AQP10, AR, ARAP1, ARAP3, ARHGAP27, ARHGAP28, ARHGAP42, ARHGAP44, ARHGEF17, ARHGEF25, ARHGEF26, ARK2C, ARMH4, ARNT2, ARRB1, ARRB2, ARSI, ASAH1, ASAP3, ASB2, ASCL2, ASNS, ASPA, ASPHD1, ASPN, ATG16L2, ATG2A, ATOSB, ATP1A2, ATP1B2, ATP1B4, ATP2B2, ATP6AP1, ATP6V0B, ATP6V0C, ATP6V0D1, ATP6V1F, AUTS2, AVPR1A, B3GNT7, B3GNT8, B4GALNT1, B4GALNT3, BAG2, BANK1, BCHE, BCL7A, BCL9, BDKRB1, BDKRB2, BEND2, BEND5, BEND6, BEST1, BGN, BHLHA15, BHLHE22, BICC1, BIRC3, BMF, BMP6, BMP7, BMPER, BMPR1B, BMX, BOC, BRINP1, BRSK1, BTLA, BTNL8, C11orf96, C12orf57, C12orf75, C14orf132, C16orf54, C16orf86, C19orf33, C1QTNF3, C1QTNF7, C1R, C1S, C1orf198, C20orf203, C21orf91, C3, C3orf70, C3orf80, C4A, C4B, C4BPB, C4orf50, C5AR1, C5AR2, C5orf46, C6, C7, C8orf34, C8orf44-SGK3, C8orf88, CA9, CABP1, CABP4, CACNA1C, CACNA1H, CACNA1S, CACNA2D1, CACNA2D3, CACNB4, CALD1, CAMK1D, CAMK1G, CAMK2B, CAMK2N1, CAMKK1, CAP2, CAPG, CAPN11, CAPN9, CAPNS2, CASK, CASQ2, CATIP, CATSPERT, CBLN2, CBLN4, CCBE1, CCDC102A, CCDC102B, CCDC110, CCDC136, CCDC141, CCDC146, CCDC152, CCDC158, CCDC190, CCDC7, CCDC74A, CCDC8, CCDC80, CCDC81, CCDC88B, CCDC89, CCL11, CCL14, CCL19, CCL21, CCN4, CCN5, CCND2, CCR3, CCR8, CCRL2, CCSER1, CD163L1, CD177, CD200, CD24, CD248, CD27, CD28, CD300C, CD300E, CD300LB, CD36, CD68, CD79A, CD79B, CD81, CD82, CD83, CD84, CD8A, CD9, CDC14B, CDC50B, CDCP1, CDH2, CDH3, CDH6, CDHR3, CDO1, CDON, CEACAM21, CEACAM3, CEBPA, CEBPE, CEP112, CEP70, CEP97, CERCAM, CES3, CETN3, CETP, CFAP161, CFAP184, CFAP263, CFAP300, CFAP61, CFAP69, CFAP96, CFD, CFI, CFL2, CGREF1, CHAC1, CHGA, CHI3L1, CHI3L2, CHIT1, CHL1, CHPF, CHRD, CHRDL1, CHRDL2, CHRNA1, CHRNA3, CHST1, CHST13, CHST7, CHSY3, CIB2, CILP, CILP2, CIROZ, CKMT2, CLCN7, CLDN1, CLDN7, CLEC19A, CLIC5, CLIC6, CLIP3, CLMP, CLN6, CLN8, CLSTN2, CLSTN3, CLTCL1, CMKLR2, CMTM4, CMTM5, CNIH3, CNKSR1, CNKSR2, CNN1, CNN3, CNTN4, COBLL1, COL10A1, COL11A1, COL12A1, COL13A1, COL14A1, COL15A1, COL16A1, COL19A1, COL1A1, COL1A2, COL21A1, COL23A1, COL24A1, COL27A1, COL3A1, COL4A3, COL4A4, COL4A5, COL4A6, COL5A1, COL5A2, COL5A3, COL6A3, COL6A5, COL6A6, COL8A1, COL9A2, COLQ, COMT, COMTD1, COPZ2, CORO2A, CORO6, COXFA4L2, CPA3, CPE, CPED1, CPM, CPNE5, CPPED1, CPS1, CPXM1, CPZ, CR2, CRACD, CRACR2B, CREB3L1, CREG2, CRHBP, CRIP1, CRISPLD1, CRISPLD2, CRMP1, CRYAB, CSDC2, CSF2RB, CSF3R, CSMD2, CSRNP3, CSRP2, CSTB, CTF1, CTH, CTHRC1, CTSB, CTSD, CTSE, CTSG, CTSV, CTSZ, CX3CR1, CXCL1, CXCL12, CXCL13, CXCL16, CXCL5, CXCR1, CXCR2, CXXC4, CYB561A3, CYBA, CYP27A1, CYP2S1, CYP39A1, CYP46A1, CYP4F12, CYP4F3, CYP7B1, CYS1, CYSLTR1, CYTL1, DAAM2, DACT1, DACT3, DAGLA, DAGLB, DAPK1, DCBLD2, DCC, DCLK1, DCN, DCSTAMP, DDIT4L, DDR2, DDX60L, DEDD2, DENND1C, DENND2A, DEPTOR, DERL3, DES, DGAT2, DHH, DIO2, DIPK1A, DIPK1B, DIPK2B, DKK2, DLEU7, DLG2, DLG3, DLG5, DLL4, DMD, DMKN, DMPK, DNAH11, DNAI4, DNAJB4, DNAJC22, DNALI1, DNASE1L1, DNASE1L3, DNASE2B, DOC2A, DOCK3, DOCK4, DOK3, DOK6, DOP1B, DPEP1, DPEP2, DPEP3, DPT, DPY19L2, DSEL, DSG2, DSP, DSTN, DTWD1, DTX3, DUSP26, DYNC2H1, DYNC2I1, DYNC2LI1, DYNLT4, DYNLT5, DZIP1, DZIP3, E2F5, EBF1, EBF2, EBF3, ECE1, ECEL1, ECM2, ECRG4, EDARADD, EDIL3, EDN1, EDNRA, EEPD1, EFCC1, EFEMP2, EFHD1, EFNB3, EFR3B, EFS, EGF, EGFL6, EGFLAM, EGFR, EGLN3, EGR1, EHBP1, EID2B, ELAPOR2, ELOVL2, ELOVL7, EMID1, EMILIN1, EMILIN2, EN1, ENAH, ENG, ENHO, ENO3, ENPEP, ENPP1, ENPP2, ENPP5, ENTREP2, EPB41L1, EPB41L4B, EPDR1, EPHA3, EPHX2, EPS8L2, ERBB4, ERRFI1, ESR2, ESRP2, ESRRA, ESRRG, ETS1, ETV1, EVC, EVC2, EXPH5, F11R, F12, F13A1, F3, FABP3, FAM110A, FAM110C, FAM131B, FAM135B, FAM13C, FAM167B, FAM177B, FAM180A, FAM184A, FAM227B, FAM229B, FAM241A, FAM78B, FANK1, FAP, FAT2, FAT4, FBLIM1, FBLN1, FBLN5, FBN1, FBXO27, FBXO32, FBXO41, FBXW7, FCER1A, FCGBP, FCGR2B, FCGR3B, FCRL2, FCRL5, FCRLA, FER1L6, FERMT1, FERMT2, FERMT3, FEZ1, FFAR2, FFAR4, FGD2, FGD5, FGF1, FGF12, FGF13, FGF14, FGF5, FGF7, FGF9, FGFR2, FGR, FHL1, FHL2, FHL5, FHOD3, FIBIN, FIGN, FILIP1, FILIP1L, FKBP11, FKBP14, FKBP7, FLG, FLNC, FLT3, FLT4, FMNL2, FMO1, FMO2, FMO3, FMOD, FNDC1, FOLH1, FOLR1, FOXF2, FOXG1, FOXL1, FOXP2, FOXS1, FPGT-TNNI3K, FPR1, FPR3, FRA10AC1, FRAT1, FRAT2, FREM1, FRK, FRMD6, FRZB, FST, FSTL3, FTCDNL1, FTH1, FTL, FURIN, FXYD1, G6PD, GAA, GAB1, GABRD, GABRE, GAL3ST4, GALNS, GALNT16, GALNT17, GALNT3, GALNT5, GALNT6, GAP43, GARNL3, GAS1, GAS2L1, GASK1A, GATA2, GATA4, GATA5, GCHFR, GCLC, GCNT4, GCOM1, GDF10, GDF15, GDNF, GEM, GFI1B, GFPT2, GGA1, GGT1, GGT5, GHR, GJA5, GJB2, GLDN, GLI2, GLI3, GLIPR2, GLIS1, GLIS2, GLP2R, GLRB, GLRX, GLT1D1, GLT8D2, GMIP, GMPR, GNAI1, GNAL, GNAO1, GNAZ, GNB1L, GNB3, GNG3, GNG7, GOLGA8B, GOLGA8H, GOLGA8M, GOLM1, GP1BB, GP6, GP9, GPA33, GPBAR1, GPC1, GPC2, GPC3, GPC6, GPIHBP1, GPLD1, GPM6A, GPM6B, GPNMB, GPR137B, GPR150, GPR171, GPR176, GPR183, GPR35, GPR37L1, GPR63, GPR68, GPR85, GPR88, GPRASP1, GPRASP2, GPRC5C, GPX1, GPX3, GPX7, GPX8, GRAMD2B, GRIA1, GRIA2, GRID2, GRIP1, GRK6, GRM1, GRM7, GRM8, GRN, GSC, GSTA4, GSTM2, GSTM3, GSTM5, GUCY1A1, GUCY1A2, GUCY1B1, GUCY2D, GULP1, GUSB, GXYLT2, GYG2, GZMA, H1-3, H2BC14, H2BC3, H3C12, H3C8, H4C13, H4C3, H4C4, H4C6, HAL, HAPLN4, HBA1, HBA2, HBB, HECW1, HECW2, HEMGN, HEPH, HES2, HEYL, HGD, HGF, HHAT, HHIP, HIF3A, HILPDA, HLA-DOB, HLF, HMOX1, HOMER1, HOOK1, HOPX, HOXA3, HOXA4, HOXB3, HOXB4, HOXD1, HOXD3, HOXD8, HOXD9, HPCAL1, HPS6, HPSE, HRC, HRK, HS3ST1, HS3ST2, HSD11B2, HSD17B14, HSD17B6, HSPA12A, HSPA4L, HSPB2, HSPB6, HSPB7, HTR1B, HTRA3, HTRA4, HUNK, HVCN1, HYAL1, HYAL2, HYDIN, HYKK, ID4, IFI30, IFITM1, IFT57, IFT81, IGDCC4, IGF1, IGF2R, IGFBP2, IGFBP4, IGFBP5, IGFBP7, IGFBPL1, IGL, IGLL5, IGSF21, IGSF22, IL12RB2, IL13RA2, IL17RE, IL1R2, IL20RA, IL2RA, IL33, IL33R, IL34, IL6R, IL7R, IMPA2, INHBA, INHBB, INKA2, INPP4B, INSM1, INSRR, INTU, IQCJ-SCHIP1, IQUB, IRAG1, IRAK1, IRF4, IRF5, IRF6, IRF8, IRS1, IRX2, ISLR, ISM1, ITGA1, ITGA11, ITGA2, ITGA2B, ITGA7, ITGA8, ITGA9, ITGAX, ITGB1BP2, ITGB3, ITGB8, ITGBL1, ITIH3, ITIH5, ITM2C, JAKMIP2, JAM3, JCHAIN, JPH2, JSRP1, KALRN, KANK2, KCNA10, KCNA5, KCNAB1, KCNAB2, KCNC3, KCND2, KCND3, KCNE1, KCNE4, KCNF1, KCNH4, KCNJ1, KCNJ2, KCNJ3, KCNJ5, KCNJ6, KCNJ8, KCNK1, KCNK13, KCNK15, KCNK17, KCNK3, KCNMB4, KCNN3, KCNQ1, KCNQ4, KCNQ5, KCNS1, KCNS3, KCP, KHDC1, KHDRBS3, KIAA0319, KIAA0930, KIAA1217, KIAA1755, KIF19, KIF26B, KIT, KLF12, KLHDC8B, KLHL13, KLHL14, KLHL23, KLHL27, KLRB1, KLRK1, KMT5C, KPNA5, KREMEN2, KRT14, KRT16, KRT17, KRT18, KRT31, KRT7, KRT8, KRT86, L1CAM, L1TD1, L3MBTL4, LAMA2, LAMA3, LAMA4, LAMB3, LAMC1, LAMP5, LAPTM5, LAT2, LAX1, LAYN, LBH, LBX2, LCN2, LDB3, LDHD, LDOC1, LEF1, LFNG, LGALS12, LGALS9, LGI1, LGI4, LGMN, LGR6, LHFPL2, LHFPL6, LHX9, LILRA1, LILRA2, LILRA5, LILRA6, LILRB2, LILRB3, LILRB5, LIMS4, LINGO3, LIPA, LIPN, LITAF, LMCD1, LMO7, LMOD1, LMTK1, LNP1, LNX1, LOC102724971, LONRF2, LONRF3, LOX, LOXL1, LOXL4, LPAR2, LPAR3, LPAR5, LPCAT2, LPL, LPP, LRATD1, LRATD2, LRCH2, LRFN1, LRFN4, LRFN5, LRG1, LRP2BP, LRP3, LRP5, LRP6, LRRC1, LRRC10B, LRRC15, LRRC17, LRRC18, LRRC4C, LRRC8D, LRRCC1, LRRN1, LRRN4CL, LSAMP, LSP1, LSR, LTBP1, LTBP2, LTBP3, LUM, LURAP1L, LUZP2, LY6H, LYL1, LYPD2, LYRM1, LYVE1, LZTS1, MACC1, MAFB, MAGED1, MAGED4B, MAGEL2, MAGI1, MAGI2, MALRD1, MAMDC2, MAOB, MAP1A, MAP1B, MAP1LC3B2, MAP3K11, MAP4K2, MAP6, MAP9, MAPK10, MAPKAPK3, MARCHF2, MARCHF4, MARK1, MATK, MATN3, MBOAT1, MBOAT7, MCEE, MCEMP1, MCHR1, MCOLN1, MCOLN3, MCRIP2, MDFI, MDGA1, MDK, ME2, MEFV, MEIS1, MEIS3, MELTF, MEOX1, MEOX2, MERTK, METAP1D, METTL24, MFAP2, MFAP4, MFAP5, MFGE8, MFSD1, MFSD12, MFSD6, MGARP, MGAT1, MGLL, MGP, MICAL1, MICOS10-NBL1, MICU3, MID1IP1, MINAR1, MINK1, MIXL1, MKX, MLIP, MLPH, MMD, MMP11, MMP23B, MMP25, MOCOS, MOCS1, MORC4, MOXD1, MPIG6B, MPL, MPP2, MPP7, MRAP2, MRGPRF, MROH1, MROH7, MRPL41, MS4A1, MS4A14, MS4A6E, MS4A7, MSR1, MSRB3, MSX2, MT1E, MTHFS, MTSS2, MUC3A, MUSTN1, MXRA5, MXRA7, MXRA8, MYBL1, MYBPC3, MYH1, MYH10, MYH11, MYH14, MYH4, MYL5, MYL9, MYLK, MYO18B, MYO1B, MYO1F, MYO1G, MYO5C, MYOCD, MYOM1, MYRF, MYRFL, MYZAP, MZB1, N4BP3, NAALADL2, NACC1, NAGLU, NAGPA, NALCN, NALF1, NAP1L3, NAV3, NBEAL1, NBL1, NCALD, NCAM2, NCEH1, NCF1, NCMAP, NDN, NDRG4, NECAB1, NECTIN4, NEGR1, NEO1, NET1, NETO1, NEURL1B, NEURL3, NEXMIF, NEXN, NFAM1, NFASC, NFATC4, NFE2, NFIB, NFIX, NFYB, NGF, NGFR, NHERF2, NHS, NHSL3, NICOL1, NID1, NID2, NKD1, NKPD1, NLGN2, NLGN4X, NLRP12, NMNAT2, NNMT, NOS2, NOTCH3, NOVA1, NOX4, NOX5, NOXA1, NPAS4, NPHP1, NPNT, NPY1R, NPY2R, NR2F2, NR5A2, NR6A1, NREP, NRG1, NRG2, NRIP2, NRK, NRXN2, NT5DC3, NTF3, NTM, NTRK3, NUCB2, NUDT11, NUDT14, NUGGC, NXPH3, NXPH4, OBSL1, OGN, OLFML1, OLFML2B, OLR1, OPLAH, OR51E1, OR51E2, OR52K2, OSBPL10, OSCAR, OSMR, OSR1, OSR2, OTOA, OTOF, OTUD7B, OXCT1, OXTR, P2RX4, P2RY11, P2RY2, P3H3, PABPC4L, PABPC5, PACC1, PADI2, PADI4, PAIP2B, PAK3, PALM2AKAP2, PAPPA2, PAQR4, PAQR7, PARD3, PARD3B, PARD6G, PARM1, PARVA, PARVG, PASK, PAWR, PBX1, PCDH11X, PCDH18, PCDH7, PCDH9, PCDHB12, PCDHB16, PCDHB3, PCDHB4, PCDHGA1, PCDHGA2, PCDHGA3, PCDHGA4, PCDHGA5, PCDHGB1, PCDHGB2, PCLO, PCOLCE, PDE11A, PDE1A, PDE1C, PDE2A, PDE3A, PDE4C, PDE5A, PDGFB, PDGFC, PDGFD, PDGFRA, PDGFRB, PDGFRL, PDIA5, PDK1, PDLIM1, PDLIM3, PDZK1IP1, PDZRN3, PDZRN4, PEAK3, PECAM1, PEG10, PELI1, PELO, PF4, PF4V1, PFDN4, PFN2, PGAP1, PGAP4, PGBD5, PGF, PGLYRP1, PGM5, PGR, PHGDH, PHLDB2, PHOSPHO1, PHYHD1, PI15, PI3, PIEZO2, PIGY, PIK3R5, PILRA, PIM2, PIPOX, PIWIL2, PKD2, PKDCC, PKIG, PKNOX2, PLA2G15, PLA2G2A, PLA2R1, PLAAT4, PLAC9, PLBD1, PLCB2, PLCE1, PLCH1, PLCL1, PLCXD3, PLD3, PLEK2, PLEKHA4, PLEKHA5, PLEKHG4B, PLEKHG6, PLEKHH2, PLEKHS1, PLIN5, PLN, PLOD2, PLP1, PLPPR4, PLS3, PLXDC1, PLXNA2, PLXNB1, PNCK, PNMA2, PNOC, PNPLA1, PNPLA6, PODN, PODNL1, PODXL, POF1B, POGLUT2, POGLUT3, POLR2M, POMC, POPDC1, POR, POSTN, POU2AF1, POU6F2, PPA1, PPAN-P2RY11, PPARG, PPBP, PPFIA2, PPM1E, PPM1H, PPM1L, PPP1R12B, PPP1R14A, PPP1R3C, PRAM1, PRDM16, PRDM5, PRELP, PREX2, PRG4, PRICKLE2, PRKAA2, PRKAG3, PRKAR1B, PRKAR2B, PRKD1, PRKG1, PRKG2, PRND, PROM1, PRR16, PRRT2, PRRX1, PRRX2, PRSS16, PRSS23, PRSS33, PRSS35, PRSS36, PRSS51, PRTFDC1, PRTG, PSAP, PSEN2, PTAFR, PTCH1, PTCRA, PTGER3, PTGER4, PTGFR, PTGS1, PTH1R, PTK2B, PTK6, PTK7, PTN, PTP4A3, PTPN13, PTPN21, PTPRB, PTPRD, PTPRR, PTPRU, PTPRZ1, PWWP2B, PXDNL, PXYLP1, PYCR1, PYGO1, QSOX1, RAB23, RAB27B, RAB36, RAB3B, RAB3C, RAB42, RAB44, RAB7B, RAB9B, RAET1E, RALGPS2, RAMP1, RANBP17, RANBP3L, RAPSN, RARB, RARRES2, RASD2, RASGRP3, RASGRP4, RASL10A, RASL11A, RASL12, RASSF6, RBFOX1, RBFOX2, RBM20, RBM24, RBMS3, RBP1, RBP4, RBP5, RBPMS, RCAN2, RCVRN, REEP1, REEP2, RELL2, RELT, REM1, REM2, RENBP, RERG, RFPL2, RFTN2, RFX8, RGMA, RGN, RGS12, RGS16, RGS17, RGS18, RGS19, RGS22, RGS4, RGS5, RGS7BP, RHO, RHOD, RIMBP2, RIMBP3B, RIMS3, RIN3, RIPK4, RMDN3, RNF128, RNF135, RNF144A, RNF152, RNF180, RNF207, RNPEPL1, ROBO1, ROBO2, ROR1, ROR2, RORA, RORB, RPGRIP1L, RPL17, RPL21, RPL22, RPL34, RPL39L, RPS15A, RPS18, RPS27, RPS3A, RPS6KA2, RPS6KL1, RPS8, RSPO2, RSPO3, RTKN2, RTN4R, RUNDC3B, RXFP1, RXRA, RYR2, S100A12, S100A13, S100A8, S100B, S100P, S1PR3, SAA1, SACK1D, SACK1F, SACK1H, SALL2, SALL3, SAMD3, SAMHD1, SARDH, SAT1, SCAMP5, SCARA5, SCARF1, SCARF2, SCD, SCG2, SCGB3A2, SCN10A, SCN2B, SCN3A, SCN7A, SCRG1, SCTR, SCUBE2, SCUBE3, SDC1, SDC2, SDK1, SDR42E1, SEC11C, SEC16B, SELENOP, SELP, SEMA3A, SEMA3C, SEMA3D, SEMA5B, SEMA6D, SEPTIN4, SERINC2, SERP2, SERPINA3, SERPINF1, SERPING1, SERPINH1, SERPINI1, SETBP1, SFRP1, SFRP2, SFRP4, SGCA, SGCD, SGCE, SGIP1, SGSH, SH2B3, SH2D1A, SH2D1B, SH2D4A, SH2D4B, SH3BGR, SH3BP2, SH3D19, SH3RF2, SHC3, SHISAL1, SHROOM3, SIGLEC1, SIGLEC11, SIGLEC14, SIGLEC16, SIGLEC5, SIGLEC9, SIRPA, SIRPB1, SIRPD, SIRT6, SIX1, SIX4, SIX5, SKA2, SLC10A6, SLC11A1, SLC13A3, SLC14A1, SLC14A2, SLC15A3, SLC16A13, SLC16A14, SLC16A2, SLC16A3, SLC16A5, SLC16A6, SLC16A7, SLC16A9, SLC1A2, SLC1A7, SLC22A1, SLC22A15, SLC22A3, SLC22A4, SLC24A3, SLC24A4, SLC25A20, SLC25A23, SLC25A27, SLC25A37, SLC25A4, SLC26A11, SLC29A3, SLC2A12, SLC31A2, SLC35C1, SLC35F6, SLC36A1, SLC37A2, SLC38A1, SLC38A11, SLC38A5, SLC39A11, SLC39A14, SLC43A2, SLC44A3, SLC45A3, SLC46A2, SLC47A1, SLC48A1, SLC49A3, SLC4A3, SLC4A4, SLC4A8, SLC51B, SLC5A5, SLC67A1, SLC68A1, SLC6A1, SLC6A12, SLC6A4, SLC6A6, SLC6A7, SLC6A9, SLC7A14, SLC7A8, SLC8B1, SLC9A3, SLCO1C1, SLCO5A1, SLFN12L, SLIT1, SLIT2, SLIT3, SMAD1, SMAD6, SMARCA1, SMIM10, SMIM10L2B, SMIM3, SMIM35, SMIM43, SMO, SMOC2, SMTN, SMTNL2, SNAI2, SNAI3, SNAP25, SNCA, SNED1, SNN, SNTB1, SNX10, SOBP, SOCS2, SOCS5, SOD3, SORBS1, SORBS2, SORCS1, SORL1, SOWAHD, SOX11, SOX5, SOX9, SP6, SPAG16, SPAG4, SPARC, SPARCL1, SPATA13, SPATS2, SPEG, SPI1, SPIB, SPIC, SPINT1, SPOCK1, SPON1, SPRING1, SPRY1, SPRY4, SPSB1, SPSB4, SRD5A3, SSC4D, SSPN, SSR4, SSTR2, ST14, ST3GAL6, ST6GAL2, ST6GALNAC2, ST6GALNAC5, ST8SIA1, STAB2, STAP1, STC1, STC2, STEAP1, STEAP2, STEAP3, STEAP4, STK32A, STMN2, STMN3, STON1, STON1-GTF2A1L, STXBP2, STXBP6, SUGCT, SULT1B1, SUSD2, SUSD5, SVEP1, SVIL, SYBU, SYDE2, SYNDIG1, SYNM, SYNPO2, SYT12, SYT17, SYT2, SYT4, SYTL2, TACC2, TACR1, TAGLN, TAGLN2, TARS3, TAS1R3, TASP1, TBC1D19, TBC1D2, TBX1, TBX15, TBX18, TBX2, TBX3, TCEA3, TCEAL7, TCF21, TCF7L1, TCIRG1, TDP2, TDRP, TEAD1, TEAD3, TECTA, TEKTIP1, TENM3, TENT5B, TENT5C, TET1, TEX15, TFCP2L1, TFPI, TGFB1I1, TGFB3, TGFBR3, THBS1, THBS2, THBS4, THEM6, THEMIS, THPO, THSD7A, THUMPD2, THY1, TIGD7, TIMP1, TIMP3, TJP1, TLDC2, TLL1, TM4SF19, TM6SF1, TM6SF2, TMBIM1, TMC7, TMEM102, TMEM114, TMEM119, TMEM127, TMEM130, TMEM132A, TMEM132B, TMEM132E, TMEM150B, TMEM154, TMEM164, TMEM178A, TMEM200A, TMEM200B, TMEM217, TMEM233, TMEM236, TMEM237, TMEM255A, TMEM255B, TMEM26, TMEM263, TMEM265, TMEM37, TMEM40, TMEM63C, TMEM72, TMEM74B, TMEM86A, TMEM8B, TMEM98, TMIGD3, TNC, TNF, TNFAIP2, TNFRSF10C, TNFRSF11B, TNFRSF17, TNFRSF19, TNFSF18, TNFSF4, TNNI3K, TNR, TOX, TPD52L1, TPH1, TPM1, TPM2, TPO, TPPP, TPRG1, TPT1, TPTE2, TRAM1L1, TREM2, TREML1, TREML2, TREML4, TRHDE, TRIB2, TRIL, TRIM14, TRIM2, TRIM55, TRIM58, TRIM59, TRIM9, TRMT9B, TRPC1, TRPC4, TRPC6, TRPM3, TRPM6, TRPM8, TRPV2, TRPV3, TRPV6, TSHZ2, TSLP, TSPAN15, TSPAN5, TSPO, TSPYL2, TST, TTC7A, TTLL7, TTN, TUB, TUBA8, TUBB1, TWIST1, TWIST2, TYROBP, UACA, UBASH3B, UBE2QL1, UBXN10, UBXN11, UCP2, UGDH, UGT2B17, UNC13C, UNC13D, UNC5A, UNC5C, UNC80, UNC93B1, USP53, VASH1, VASN, VAT1, VCAM1, VCAN, VEGFC, VGLL3, VIPR2, VLDLR, VMO1, VSIG10L, VSTM4, VWA1, VWCE, WASF3, WDR91, WFDC1, WNT2, WT1, WTIP, XBP1, XCL1, XG, XIRP1, YAP1, ZC3H12B, ZDBF2, ZDHHC11, ZDHHC11B, ZDHHC24, ZEB1, ZFHX4, ZFP2, ZFP37, ZFPM2, ZFYVE9, ZMYND15, ZNF185, ZNF215, ZNF286A, ZNF365, ZNF385D, ZNF391, ZNF442, ZNF454, ZNF467, ZNF471, ZNF483, ZNF501, ZNF502, ZNF507, ZNF519, ZNF532, ZNF608, ZNF665, ZNF704, ZNF710, ZNF727, ZNF793, ZNF827, ZNF853, ZNF860, ZNF91, ZSCAN23
Column: 41598_2021_81340_MOESM1_ESM.xlsx-sheet-Unnamed_1
Caption: in the Gene Expression Omnibus from NCBI at https://www.ncbi.nlm.nih.gov/geo/, and can be accessed with GSE**1**  Supplementary Table 1

Paper: PMC7843970 (part 2 of 2)
